Paper: PMC4073884
Gene lists read by software from the paper's tables and supplementary files (Rummagene). Names were converted to human gene symbols, whatever the organism studied; row order is not kept.

Column: v1.xml-Table_2-Haplotype
Genes (5): GCA, GCG, GGT1, NDP, PCYT1A
